Paper: PMC6723232
Gene lists read by software from the paper's tables and supplementary files (Rummagene). Names were converted to human gene symbols, whatever the organism studied; row order is not kept.

Column: genes-10-00576.nxml--Upstream_Regulator
Caption: was a similar pattern of regulation with a significant correlation between −ΔCT and FPKM (**Table 2**)  Pearson’s correlation of RNA sequencing (Fragments Per Kilobase of transcript per Million mapped reads) and quantitative real-time PCR (−ΔCT) to confirm RNA sequencing resultsANGPTL4AQP5CA2EGFENPP1ERRFI1ETV1FADS1IGFBP3INSRITGB8KCNA3LAMC2PIGRPRLRSERPINA14SGK1SPINK7
Genes (5): EGF, EHF, ETV4, IRS2, SGK1

Column: genes-10-00576.nxml--Gene
Genes (17): ANGPTL4, AQP5, CA2, EGF, ENPP1, ERRFI1, ETV1, FADS1, IGFBP3, INSR, ITGB8, KCNA3, LAMC2, PIGR, PRLR, SGK1, SPINK7
